Paper: PMC9599999
Gene lists read by software from the paper's tables and supplementary files (Rummagene). Names were converted to human gene symbols, whatever the organism studied; row order is not kept.

Column: curroncol-29-00573.nxml--Unnamed_0
Genes (5): BRAF ERBB2 FGFR2 IDH1 RET
